Paper: PMC12260517 (part 2 of 4)
Gene lists read by software from the paper's tables and supplementary files (Rummagene). Names were converted to human gene symbols, whatever the organism studied; row order is not kept.

Column: can-24-0044_supplementary_tables_suppst.xlsx-ST2_SCCOHT_tumor_outliers-Unnamed_36
Genes (2204): A2M, A4GALT, AAAS, AAMDC, AARS1, AARS2, ABCA2, ABCA6, ABCA7, ABCB8, ABCE1, ABCF1, ABCF3, ABHD1, ABHD14B, ABHD17A, ABI2, ACAA1, ACAA2, ACAD8, ACADVL, ACAP1, ACCS, ACD, ACIN1, ACO2, ACP2, ACP5, ACSF2, ACTB, ACTL6B, ACTMAP, ACTR10, ADAM15, ADAMTS10, ADAMTS7, ADCY3, ADCY4, ADCY6, ADD1, ADGRB1, ADGRB2, ADH4, ADH5, ADH6, ADM, ADSL, AGAP3, AGER, AGPAT1, AGR2, AIP, AK2, AKAP8L, AKR7A2, AKT1, AKT2, AKTIP, ALDH7A1, ALG12, ALG13, ALG3, ALG5, ALG6, ALG8, AMDHD2, AMT, AMZ2, ANAPC11, ANAPC5, ANAPC7, ANGPTL4, ANKLE2, ANKRD11, ANKRD17, ANKRD28, ANKS3, ANKZF1, ANLN, ANTKMT, ANXA11, ANXA2, ANXA6, AP1G2, AP1M1, AP2A1, AP2M1, AP3M2, AP5Z1, APBB1, APEH, APEX1, APH1A, APLP2, APOM, APPBP2, AREL1, ARF4, ARFGAP1, ARFGAP2, ARFRP1, ARHGAP11A, ARHGAP25, ARHGAP30, ARHGAP4, ARHGAP45, ARHGAP9, ARHGDIA, ARHGEF1, ARHGEF11, ARHGEF12, ARHGEF18, ARHGEF25, ARHGEF28, ARHGEF40, ARHGEF7, ARID1A, ARID4A, ARIH2, ARMC10, ARMC12, ARMC6, ARMC8, ARMH1, ARPC3, ARPC4-TTLL3, ARRB2, ARRDC1, ARRDC2, ASCC2, ASH1L, ASH2L, ASIC1, ASL, ASNS, ASXL1, ATAD2, ATG13, ATG16L1, ATG16L2, ATG2A, ATG3, ATG4B, ATG4C, ATG7, ATG9A, ATL2, ATOX1, ATP1B3, ATP2C1, ATP2C2, ATP5F1A, ATP5F1B, ATP5F1E, ATP5MC1, ATP5MC2, ATP5MF, ATP5MJ, ATP5PB, ATP5PD, ATP6AP2, ATP6V0A1, ATP6V0B, ATP6V0D1, ATP6V0E2, ATP6V1A, ATP6V1B2, ATP6V1D, ATP8A1, ATPAF2, ATXN2L, ATXN3, ATXN7L3, AURKA, AVIL, B4GALNT1, B4GALNT4, B4GALT3, B9D1, BAD, BANF1, BAX, BBS1, BBS2, BCKDHA, BCL2L12, BCL6B, BCR, BECN1, BFAR, BHLHE40, BMAL1, BOC, BOLA2B, BORCS7, BORCS8, BRAT1, BRD4, BRD8, BRD9, BRICD5, BRIX1, BRK1, BRMS1, BRPF1, BRSK2, BSDC1, BSG, BTN3A2, C19orf33, C19orf53, C1QTNF12, C1orf159, C21orf58, C2CD2L, C4B, C6orf136, C8G, C8orf82, CACFD1, CACNA2D2, CACNB3, CACYBP, CALCOCO1, CALCOCO2, CALCRL, CALU, CAMK1, CAMK2G, CAMKV, CANX, CAPN1, CAPN15, CAPNS1, CAPRIN2, CARD9, CARMIL2, CASP2, CATSPERG, CAV1, CBLB, CBS, CBY1, CC2D1A, CC2D1B, CCDC106, CCDC107, CCDC12, CCDC120, CCDC125, CCDC14, CCDC142, CCDC150, CCDC159, CCDC17, CCDC183, CCDC24, CCDC32, CCDC43, CCDC61, CCDC90B, CCHCR1, CCKBR, CCL21, CCM2, CCNDBP1, CCNH, CCNI, CCNL1, CCNY, CCS, CCT3, CCT4, CCT5, CCT7, CCT8, CCZ1, CCZ1B, CD163, CD164, CD200R1, CD22, CD36, CD37, CD55, CD74, CD82, CD99, CDAN1, CDC42SE1, CDC42SE2, CDC45, CDCA5, CDHR5, CDK11A, CDK20, CDK4, CDK5, CDK5RAP1, CDK5RAP3, CDK7, CELF1, CELF2, CELSR3, CENATAC, CENPT, CENPU, CEP104, CERKL, CERS4, CERS5, CFAP410, CFB, CFL1, CHAMP1, CHCHD1, CHCHD5, CHD1, CHD3, CHD8, CHKA, CHMP1A, CHMP4A, CHMP5, CHN1, CHORDC1, CHTF8, CIAO3, CIITA, CIMIP2B, CIRBP, CLASRP, CLEC2D, CLHC1, CLINT1, CLK2, CLK3, CLK4, CLN3, CLNS1A, CLPTM1, CLPTM1L, CLPX, CLSTN1, CLTA, CLYBL, CMC2, CNDP2, CNIH1, CNIH4, CNN2, CNOT2, CNOT8, CNP, CNPY2, CNTRL, COA1, COASY, COG6, COL1A2, COL3A1, COL4A2, COL5A3, COL7A1, COMMD4, COMMD8, COMMD9, COP1, COPA, COPE, COPG1, COPS3, COQ9, CORO1A, CORO1B, CORO7, COX5A, COX7A1, COX7A2, COX7B, COXFA4L2, CPEB2, CPNE2, CPNE6, CPSF1, CPSF4, CPSF7, CPT1B, CRACR2B, CRB1, CRTAP, CRTC2, CSDE1, CSE1L, CSF1, CSF3R, CSK, CSNK1D, CSTPP1, CTBP1, CTCF, CTDSP2, CTNNB1, CTNNBIP1, CTNND1, CTSA, CTSH, CTSW, CUL9, CUTA, CWF19L1, CXADR, CYB561A3, CYB5R1, CYB5R2, CYB5R3, CYBC1, CYC1, CYP27A1, CYRIB, D2HGDH, DAB2IP, DAGLB, DALRD3, DAP3, DAZAP2, DBN1, DBNDD2, DBNL, DCAF10, DCBLD1, DCN, DCTN2, DCTN3, DCTN4, DCXR, DDB2, DDHD1, DDHD2, DDOST, DDR1, DDX11, DDX17, DDX18, DDX19A, DDX20, DDX27, DDX39A, DDX39B, DDX3X, DDX41, DDX49, DDX50, DDX51, DECR1, DEDD, DEF8, DELE1, DENND1C, DENND5A, DENND6B, DESI1, DGAT1, DGCR2, DGKA, DGKB, DGKZ, DGLUCY, DGUOK, DHPS, DHRS1, DHRS11, DHRS2, DHRS4L2, DHX29, DHX36, DHX37, DHX38, DHX8, DICER1, DIMT1, DIO1, DLG4, DLG5, DLST, DMAC2, DMAP1, DMKN, DMPK, DMTF1, DMWD, DNAAF5, DNAJA4, DNAJB14, DNAJB2, DNAJB5, DNAJC17, DNAJC19, DNAJC2, DNAJC21, DNAJC4, DNAJC7, DNASE1L2, DNM1L, DNPEP, DOCK6, DPAGT1, DPH1, DPH5, DPM1, DPP7, DPY19L4, DRAM2, DRG2, DTWD1, DTX3, DUS1L, DVL2, DYNC1I2, DYNC1LI2, DYNLT1, DZIP3, E2F4, E2F5, E4F1, EBNA1BP2, EBPL, ECH1, ECHDC2, ECI1, ECI2, ECM1, ECSIT, EDRF1, EED, EFEMP2, EGLN2, EHBP1, EHMT2, EIF2A, EIF2AK4, EIF2B4, EIF2S3, EIF3B, EIF3D, EIF3E, EIF3F, EIF3G, EIF3H, EIF3I, EIF3K, EIF3L, EIF3M, EIF4A1, EIF4A2, EIF4B, EIF4G1, EIF4H, EIF6, ELAC2, ELAPOR2, ELAVL1, ELAVL2, ELMO3, ELOB, ELOC, ELOVL1, ELP2, ELP6, EMC1, EMC4, EME2, EMG1, EMID1, EML2, EML6, EMP1, EMP3, ENAH, ENKD1, ENO3, ENTPD6, ENY2, EPB41, EPHB6, EPHX1, EPN2, EPS8L1, ERAP1, ERBB2, ERBB3, ERCC1, ERCC2, ERCC5, ERF, ERGIC2, ERMARD, ESR2, ESRP2, ESYT1, ETF1, ETFA, ETHE1, ETV4, EXOC7, EXOSC1, EXOSC8, EZH1, FAAP20, FADS2, FAF2, FAM117A, FAM13A, FAM149B1, FAM156A, FAM177A1, FAM193B, FAM32A, FAM3A, FANCA, FAR2, FARP1, FARP2, FARSA, FAS, FASTKD1, FAU, FBL, FBLIM1, FBLN1, FBRSL1, FBXL19, FBXL3, FCGR2A, FCGRT, FCRLA, FCSK, FDFT1, FDPS, FERMT2, FERMT3, FGF12, FGFRL1, FGGY, FHL1, FHOD1, FIP1L1, FIS1, FKBP11, FKBP2, FKBP9, FLAD1, FLOT1, FN1, FNDC5, FNIP2, FNTB, FOXJ3, FOXK2, FRAT1, FTH1, FTSJ1, FTSJ3, FUT8, FUZ, FXR2, FXYD1, FXYD3, FXYD6, G6PC3, G6PD, GABARAPL1, GABBR1, GAD1, GAK, GALE, GALK1, GALNT10, GALNT11, GALNT2, GATD1, GBA1, GBP2, GBP5, GCC2, GCDH, GDAP1L1, GDI1, GDI2, GFM2, GFUS, GGA1, GIMAP5, GIT1, GLB1L2, GLMN, GLS, GLYR1, GMFB, GMPPA, GMPPB, GMPR2, GNAS, GNG5, GNL1, GNL3, GNPAT, GNPTG, GORASP1, GOSR1, GOSR2, GPAA1, GPAM, GPATCH4, GPBP1, GPBP1L1, GPHA2, GPHRA, GPR108, GPR137, GPRASP1, GPS1, GPS2, GRB7, GRHL1, GRHL3, GRHPR, GRINA, GRIPAP1, GRN, GRPEL1, GRWD1, GSDME, GSTCD, GSTM2, GSTM4, GSTM5, GSTP1, GSTZ1, GTF2B, GTF2F1, GTF2H1, GTF2H2C, GTF2IRD2B, GTF3C3, GTF3C5, GTPBP3, GUK1, H3-3B, HACD1, HACL1, HACL2, HADHA, HAGHL, HAT1, HAUS1, HAUS2, HAUS3, HAUS4, HAUS5, HBA1, HCFC1R1, HDAC1, HDAC10, HDAC3, HDAC5, HDAC6, HDAC7, HDAC8, HDDC3, HDGF, HECTD1, HECTD2, HECTD3, HEMK1, HERC2, HERC4, HERPUD1, HERPUD2, HEXA, HEXD, HGH1, HGS, HIBCH, HIGD1A, HIKESHI, HINFP, HIRIP3, HLA-B, HLA-F, HLX, HMBS, HMG20B, HMGA2, HMGN1, HMOX2, HNRNPA1, HNRNPA2B1, HNRNPC, HNRNPD, HNRNPH1, HNRNPK, HNRNPLL, HNRNPM, HNRNPUL1, HOGA1, HOMER2, HOMER3, HOOK2, HP, HRAS, HSD17B14, HSD17B8, HSF4, HSH2D, HSPA4L, HSPA8, HSPB6, HSPG2, HTRA2, HTT, HYI, HYOU1, HYPK, IARS1, ICAM3, ICAM4, ICMT, IDH2, IDH3B, IDH3G, IFI27L1, IFI35, IFI44, IFI6, IFRD2, IFT122, IFT22, IFT80, IFT81, IGF2BP3, IGSF9, IKBKB, IL17RC, IL18, IL32, IL6ST, IMPACT, IMPDH2, INO80B, INO80E, INPP5J, INPP5K, INPPL1, INTS11, INTS13, INTS15, INTS6, INTS8, IP6K1, IPPK, IQGAP1, IRAK1, IRAK1BP1, IREB2, IRF1, IRF3, IRF7, IRX3, IST1, ISYNA1, ITGA3, ITGA7, ITGB1BP1, ITGB1BP2, ITGB4, ITGB7, ITIH4, ITK, ITM2C, ITPK1, ITPR1, IVNS1ABP, IZUMO1, JAK2, JAK3, JKAMP, JMJD8, JUND, JUP, KANK1, KANK3, KANSL1, KANSL2, KAT2A, KAT5, KATNB1, KAZALD1, KBTBD6, KCNC4, KCNT2, KCTD10, KCTD12, KCTD17, KDM2B, KDM4A, KDM8, KGD4, KIAA1191, KIF13A, KLC2, KLHL35, KLK1, KLK13, KMT5A, KNL1, KPNA2, KPNA6, KRI1, KRIT1, KRR1, KRTCAP2, KTN1, L3MBTL1, L3MBTL2, LAMA5, LAMB1, LAMB2, LAMP1, LAMTOR1, LAMTOR5, LAT, LCA5, LCAT, LCN2, LDHA, LDHD, LDLR, LEAP2, LENG8, LETMD1, LGALS1, LGALS3, LGALS3BP, LILRA6, LILRB1, LIMCH1, LMAN2, LMBR1L, LMF2, LMNTD2, LONP1, LPCAT3, LRIG3, LRP10, LRRC28, LRRC41, LRRC57, LRRIQ3, LRWD1, LSG1, LSM12, LSM14A, LSM7, LSR, LSS, LTA4H, LTAP1, LTBP4, LYPLA1, LYRM1, LZTFL1, MACF1, MACO1, MACROD1, MAGED1, MAGED4B, MAMDC4, MAN1B1, MAN2A2, MAN2C1, MAP2, MAP2K2, MAP3K11, MAP3K12, MAP3K7, MAP4K4, MAP7D1, MAPK12, MAPK13, MAPK8, MAPK8IP3, MAPKAPK5, MAPKBP1, MAPRE3, MAPT, MARK3, MARK4, MAT2B, MATCAP1, MATR3, MAZ, MBD1, MBD3, MBD6, MBOAT2, MBOAT7, MCAM, MCC, MCL1, MCM9, MCMBP, MCRIP2, MDH1, MDH2, MDK, MDM2, MDN1, MDP1, MECR, MED13L, MED15, MED16, MED19, MED24, MED31, MED8, MEIS3, MEST, METTL17, METTL23, METTL25B, METTL26, METTL3, METTL8, MEX3D, MFAP4, MFF, MFSD1, MFSD12, MFSD8, MGAT4B, MGST3, MIB2, MICAL1, MICALL2, MIEN1, MIGA1, MIIP, MINDY1, MKNK1, MKS1, MLEC, MLH1, MLST8, MMS19, MMS22L, MON2, MORF4L1, MOV10, MPDU1, MPDZ, MPHOSPH8, MPHOSPH9, MPP3, MPV17, MROH7, MRPL18, MRPL2, MRPL21, MRPL22, MRPL23, MRPL27, MRPL38, MRPL4, MRPL43, MRPL48, MRPL52, MRPL53, MRPL9, MRPS10, MRPS11, MRPS16, MRPS18A, MRPS18C, MSH5, MSMO1, MST1, MSTO1, MT2A, MTA1, MTCH1, MTDH, MTERF1, MTG1, MTHFD2L, MTIF2, MTMR11, MTMR14, MTO1, MTOR, MTREX, MTX1, MUS81, MVB12A, MXI1, MXRA8, MYG1, MYH11, MYH7B, MYL11, MYL6, MYL6B, MYL9, MYNN, MYO19, MYO1F, MZB1, MZF1, MZT2A, N4BP2L2, NAA38, NAA40, NADK, NADSYN1, NAE1, NAGK, NAGPA, NAP1L1, NAPA, NAPB, NAPSA, NARF, NASP, NAXD, NBPF14, NBR1, NCAPD3, NCOR2, NCSTN, NDRG2, NDRG4, NDUFA13, NDUFA8, NDUFAF3, NDUFAF7, NDUFB1, NDUFB10, NDUFB4, NDUFB5, NDUFS2, NDUFS3, NDUFS7, NDUFV1, NEB, NECAB3, NECAP1, NECAP2, NECTIN2, NEK7, NELFCD, NELFE, NEMF, NENF, NEXN, NF1, NFKB2, NFKBIZ, NGLY1, NICN1, NIF3L1, NINL, NIPSNAP2, NISCH, NIT2, NKG7, NKTR, NLRC5, NLRP2, NME1, NME3, NMRAL1, NMT2, NMU, NNT, NOC2L, NOL11, NOL7, NOMO1, NOMO3, NOP14, NOSIP, NOTCH4, NPAT, NPC2, NPDC1, NPFF, NPHP1, NPIPB3, NPIPB4, NPLOC4, NPM1, NPNT, NPRL3, NPTN, NQO2, NR1H2, NR1H3, NR2C1, NR2F2, NR5A2, NREP, NRSN2, NSD2, NSFL1C, NSMCE1, NT5C2, NT5C3B, NTM, NTS, NUCB1, NUDC, NUDT16, NUDT16L1, NUDT22, NUDT9, NUMB, NUP160, NUP214, NUP85, NUP88, NUTF2, OAZ1, OBSCN, OBSL1, OCIAD1, OCRL, ODF2, OFD1, OGFOD2, OGFOD3, OGG1, ORAI3, ORM1, ORMDL1, ORMDL3, OS9, OSBPL2, OSBPL5, OSBPL9, OSGEP, OSGEPL1, OTUD5, OXA1L, P2RX4, P4HA1, P4HB, P4HTM, PA2G4, PABPC4, PABPN1, PAF1, PAFAH1B1, PAK1, PAM, PAN3, PANK4, PAOX, PAPOLA, PARD3B, PARL, PARP10, PBLD, PBX2, PCCA, PCCB, PCED1A, PCK2, PCNP, PCNX3, PCYT2, PDE4DIP, PDE7A, PDE8A, PDE8B, PDGFRA, PDHB, PDIA3, PDIA5, PDLIM7, PELP1, PEX1, PEX13, PEX19, PEX2, PEX6, PFAS, PFDN5, PFDN6, PFN1, PGK1, PGS1, PHAF1, PHC1, PHF1, PHF20L1, PHKA2, PHLDB1, PHYKPL, PICALM, PIEZO1, PIF1, PIGC, PIGF, PIGO, PIGQ, PIGT, PIGU, PIH1D1, PIN1, PIN4, PINK1, PINLYP, PIP4P1, PIP5K1A, PISD, PITHD1, PITPNM1, PITPNM3, PITRM1, PKD1, PKNOX1, PKP4, PLAA, PLAT, PLCD1, PLCD3, PLD3, PLEKHG3, PLEKHG5, PLOD1, PLP2, PLPPR3, PLSCR1, PML, PMS2, PNISR, PNKP, PNMT, PNPLA2, PNPLA6, PNPT1, PNRC1, PNRC2, POC1B, POFUT1, POLD1, POLD4, POLDIP3, POLE, POLG, POLK, POLL, POLR1C, POLR1G, POLR2E, POLR2G, POLR3C, POLR3E, POLR3GL, POMT1, POMZP3, POP5, PPDPF, PPFIA3, PPFIBP2, PPIH, PPIL2, PPIL3, PPIL4, PPP1CA, PPP1CC, PPP1R12C, PPP1R16A, PPP1R1A, PPP1R21, PPP1R7, PPP2CB, PPP2R1A, PPP2R3C, PPP2R5C, PPP2R5D, PPP4C, PPP4R1, PPP4R3B, PPP5C, PPP6R2, PPP6R3, PPT2, PQBP1, PRAM1, PRC1, PREB, PRELID1, PRIM1, PRKACA, PRKAG1, PRKRIP1, PRMT1, PRMT2, PRMT3, PRMT5, PRMT7, PRMT9, PROC, PRODH2, PROM2, PROSER3, PRPF38B, PRPF39, PRPF40A, PRPF40B, PRPF6, PRPSAP1, PRR13, PRR4, PRR5, PRRC2A, PRRC2B, PRRC2C, PRXL2B, PSMA3, PSMA4, PSMB10, PSMB3, PSMB9, PSMC1, PSMC3, PSMC3IP, PSMC5, PSMC6, PSMD13, PSMD2, PSMD6, PSMD8, PSME1, PSME2, PSMG1, PSMG4, PSPH, PTBP1, PTCD3, PTCH1, PTGDS, PTGES2, PTGES3, PTK2, PTK7, PTPN12, PTPN18, PTPN2, PTPN23, PTPN7, PTPRA, PTPRB, PTPRE, PTPRS, PTRH1, PTRH2, PTTG1IP, PUF60, PUM1, PUM2, PURG, PVRIG, PYCR2, QRICH2, QRSL1, R3HDM2, R3HDM4, RAB11A, RAB1A, RAB26, RAB34, RAB37, RAB40C, RAB5IF, RAB6A, RAB7A, RABAC1, RABGAP1, RABGGTB, RABL2A, RACGAP1, RACK1, RAD51, RAD52, RAD54L, RAD9A, RAN, RANBP17, RANGRF, RAP1B, RAP1GDS1, RAPGEF1, RARG, RARRES2, RARS2, RASA4, RASAL1, RASGRP4, RB1CC1, RBBP4, RBBP7, RBM12, RBM22, RBM28, RBM33, RBM39, RBM4, RBM4B, RBM5, RBM6, RBM7, RBMX, RBMX2, RCCD1, RCHY1, RCOR3, RDH10, RDH11, REC8, RELA, RELB, RESF1, RETREG2, REV1, REV3L, REX1BD, REXO2, RFC2, RFX5, RFXANK, RGL4, RGP1, RGS11, RHEB, RHOT1, RHOT2, RIN3, RIPK2, RIPOR1, RIT1, RMC1, RMDN3, RMND5B, RNASEH2C, RNASEK, RNF115, RNF123, RNF14, RNF167, RNF207, RNF4, RNF40, RNF41, RNH1, RNPC3, ROBO1, ROBO2, ROBO3, ROGDI, RPA2, RPAIN, RPGR, RPL10, RPL12, RPL13, RPL13A, RPL17, RPL17-C18orf32, RPL18, RPL23, RPL23A, RPL24, RPL26, RPL27A, RPL28, RPL3, RPL30, RPL31, RPL34, RPL36, RPL36A, RPL37, RPL37A, RPL5, RPL6, RPL7, RPL7A, RPL7L1, RPL8, RPL9, RPLP0, RPLP1, RPN2, RPS13, RPS14, RPS15A, RPS18, RPS2, RPS20, RPS21, RPS23, RPS25, RPS27, RPS27A, RPS27L, RPS28, RPS3, RPS5, RPS6, RPS6KB2, RPS7, RPS9, RPUSD3, RRAD, RRAS, RRBP1, RRP8, RSKR, RSRC2, RTEL1, RTKN, RTN4, RUFY2, RUFY3, RUSF1, RXRB, SAMD14, SARAF, SARNP, SAT2, SBF1, SCAF8, SCAMP2, SCAMP3, SCAPER, SCARB1, SCMH1, SCML1, SCNM1, SCNN1B, SCP2, SCRIB, SDCCAG8, SDF4, SDR39U1, SEC11A, SEC13, SEC14L1, SEC14L2, SEC22C, SEC31B, SEC61A1, SEC63, SELENOM, SELENOP, SELENOS, SEMA4B, SEMA4D, SEMA6B, SEMA6C, SENP3, SENP6, SERPINI1, SF3A2, SF3A3, SGSH, SGSM3, SH2B3, SH3BGRL3, SH3D19, SH3GLB1, SH3GLB2, SHARPIN, SHC2, SHKBP1, SHMT2, SIGIRR, SIGLEC10, SIPA1L1, SIRAL1, SIRT2, SIRT7, SKIC8, SKP1, SLC11A1, SLC12A4, SLC12A7, SLC12A9, SLC16A7, SLC25A1, SLC25A10, SLC25A11, SLC25A15, SLC25A16, SLC25A23, SLC25A39, SLC26A6, SLC27A1, SLC27A3, SLC29A1, SLC2A11, SLC2A3, SLC30A3, SLC33A2, SLC35A3, SLC35B1, SLC35B2, SLC35B3, SLC35F5, SLC37A4, SLC38A10, SLC38A6, SLC38A7, SLC39A1, SLC39A9, SLC3A2, SLC41A3, SLC44A2, SLC49A3, SLC4A11, SLC4A5, SLC4A8, SLC4A9, SLC50A1, SLC52A2, SLC5A6, SLC6A8, SLC6A9, SLC75A1, SLC7A6, SLC8B1, SLC9D1, SLCO1A2, SLMAP, SLTM, SLX1A, SMARCA1, SMARCA4, SMARCC2, SMARCD3, SMARCE1, SMCHD1, SMG1, SMG5, SMG9, SMIM29, SMIM30, SMIM7, SMN1, SMN2, SMTN, SMUG1, SNAP23, SNAP47, SNAPC2, SNAPC3, SNAPIN, SNED1, SNF8, SNRNP27, SNRNP70, SNRPD3, SNRPE, SNW1, SNX1, SNX2, SNX25, SNX4, SNX5, SP110, SPATA20, SPATS1, SPEG, SPG11, SPHK2, SPIDR, SPIN1, SPINK7, SPINT1, SPOUT1, SPP1, SPTBN2, SRA1, SRC, SREBF2, SRP68, SRP9, SRRM2, SRSF10, SRSF11, SRSF5, SRSF6, SSH2, SSR1, SSR2, SSR4, SSX2IP, ST13, ST6GALNAC4, ST7L, STAP2, STARD3, STARD3NL, STAT5B, STIM1, STIMATE-MUSTN1, STING1, STK11, STK16, STK17A, STK25, STK36, STRAP, STRIP1, STUB1, STX16, STX18, STX5, STXBP2, STYXL1, SUCLA2, SUGP1, SULT1A1, SULT1A3, SUMF2, SUMO1, SUN1, SUN2, SUPT20H, SUPT4H1, SUPT5H, SUV39H1, SVIL, SYDE1, SYMPK, SYNE1, SYNE2, SYNM, SYP, SYT17, SYTL1, SYVN1, TADA2A, TAF15, TAF1C, TAF1D, TANC1, TANK, TAOK3, TAPT1, TARBP2, TARDBP, TASOR, TBC1D10A, TBC1D10B, TBC1D15, TBC1D2B, TBC1D7, TBCA, TBK1, TBL3, TBR1, TBX2, TCAIM, TCEA2, TCEAL4, TCERG1, TCF25, TCF7, TCIRG1, TCOF1, TCTN1, TEAD2, TECR, TEFM, TELO2, TEX30, TF, TFDP2, TFEB, TFR2, TFRC, TGFB1, THBS1, THOC1, THOC2, THTPA, THUMPD3, TIA1, TIMELESS, TIMMDC1, TINF2, TJP2, TKFC, TLE1, TLE4, TLE5, TM2D1, TM6SF1, TM7SF2, TM9SF1, TMC4, TMC6, TMCO1, TMCO6, TMED10, TMEM106C, TMEM107, TMEM131, TMEM132A, TMEM134, TMEM141, TMEM144, TMEM147, TMEM14B, TMEM14C, TMEM161A, TMEM175, TMEM185A, TMEM208, TMEM230, TMEM243, TMEM25, TMEM256, TMEM259, TMEM39B, TMEM54, TMEM63A, TMEM68, TMEM69, TMEM70, TMUB2, TMX2, TMX3, TNFRSF1A, TNFSF12, TNIP1, TNK1, TNK2, TNNT1, TNS2, TNS3, TOE1, TOM1, TOM1L2, TOP3A, TOP6BL, TOR1AIP2, TP53I13, TPCN2, TPD52, TPGS2, TPM2, TPM3, TPP1, TPP2, TPR, TPRA1, TPRN, TPT1, TRADD, TRAF4, TRAPPC14, TRAPPC2L, TRAPPC6B, TRIM13, TRIM16, TRIM21, TRIM27, TRIM3, TRIM37, TRIM41, TRIM5, TRMT1, TRMT1L, TRMT2A, TRNAU1AP, TRPM4, TRPM7, TRPT1, TSC22D1, TSEN54, TSLIG3C, TSPAN17, TSPAN3, TSPAN31, TSPAN4, TSPO, TSPYL2, TSR1, TSSC4, TSSK4, TTC12, TTC14, TTC19, TTC21A, TTC3, TTC31, TTC32, TTC5, TTC7B, TTF2, TTLL3, TTYH1, TTYH3, TUBB4B, TUBGCP4, TUT1, TUT4, TXNDC15, TXNRD1, TYMP, TYRO3, TYW3, TYW5, U2AF1, U2AF1L4, UACA, UBA2, UBAC2, UBAP2, UBC, UBE2A, UBE2B, UBE2C, UBE2F, UBE2G1, UBE2G2, UBE2J1, UBE2K, UBE2M, UBE2N, UBE2Q1, UBE2Q2, UBE2Z, UBE3C, UBN1, UBQLN1, UBR4, UBR7, UBXN1, UBXN6, UCK1, UFD1, UGGT2, UGP2, UIMC1, ULK2, UNC13D, UNC45A, UNK, UPF3A, UQCC1, UQCC3, UQCRC1, UQCRH, URI1, URM1, USE1, USF2, USP10, USP11, USP15, USP25, USP30, USP34, USP35, USP4, USP48, USP53, USP9X, UTP25, VAC14, VAMP2, VAMP7, VAPB, VARS1, VASP, VILL, VMP1, VPS25, VPS29, VPS37A, VPS51, VPS52, WAC, WAS, WASHC2C, WBP1, WDR13, WDR19, WDR26, WDR41, WDR45, WDR46, WDR48, WDR62, WDR74, WDR81, WDR83, WDR90, WDR91, WFS1, WHR1, WSB1, WSB2, WWP1, XAF1, XPO1, XPO5, XPO6, XPOT, XRCC1, XRCC4, XRCC6, XYLT2, YDJC, YIF1A, YIF1B, YIPF1, YIPF2, YIPF3, YME1L1, YPEL4, YTHDF1, YWHAE, YWHAZ, YY1AP1, ZAP70, ZBTB11, ZBTB17, ZCCHC17, ZCCHC9, ZDHHC16, ZDHHC5, ZDHHC9, ZER1, ZFAND1, ZFAND2B, ZFAND6, ZFTRAF1, ZFYVE16, ZFYVE19, ZFYVE21, ZFYVE27, ZMIZ1, ZMYM4, ZMYM5, ZMYM6, ZMYND8, ZNF136, ZNF140, ZNF202, ZNF207, ZNF213, ZNF224, ZNF226, ZNF227, ZNF268, ZNF275, ZNF276, ZNF280D, ZNF286A, ZNF300, ZNF324B, ZNF331, ZNF335, ZNF346, ZNF347, ZNF414, ZNF440, ZNF446, ZNF561, ZNF562, ZNF576, ZNF577, ZNF611, ZNF638, ZNF655, ZNF687, ZNF688, ZNF692, ZNF729, ZNF773, ZNF83, ZNF852, ZNF875, ZNRD2, ZNRF1, ZSCAN9, ZSWIM8

Column: can-24-0044_supplementary_tables_suppst.xlsx-ST4_Tumor_mutations-Unnamed_1
Genes (82): AFF2, AHNAK, AHNAK2, AICDA, AQR, ATM, AURKAIP1, AXIN2, BRDT, CCAR2, CCNT1, CNOT3, CNOT4, CPSF3, CWF19L1, DHX32, DHX34, DHX36, DICER1, DYNC1H1, EP300, ESRP1, EXOSC10, FLNA, GEMIN8, GNL3, GPATCH1, IGF2BP2, KHSRP, LARP6, MCM3AP, MRPS7, MTPAP, NANOS1, NUP153, NUP160, NUP205, NUP50, PABPC1, PABPC1L, PABPC3, PAPOLG, PDCD11, PHRF1, PKP1, PKP3, PLEKHN1, POLR2C, POLR2D, PPIL1, PPP2R1A, PRPF18, PSMB9, PSME4, RBFOX1, RBM20, RBM24, RBM28, RP9, RPL29, RPS2, SART3, SETD2, SLC11A1, SLC38A2, SNRNP48, SREBF1, SRRM1, SRRM2, SRRM3, SRRT, SYMPK, TGS1, TNRC6B, TSLIG3C, U2AF2, UPF2, USP39, WBP11, ZC3H14, ZC3H3, ZHX2

Column: can-24-0044_supplementary_tables_suppst.xlsx-ST6A_BIN67_differential_events-Unnamed_3
Genes (40): ABI1, ANXA2, CELF2, CFB, COA1, COMTD1, CRYBG2, EML2, FAM216A, FN1, GLIPR1, GMPR2, GRB7, HNRNPDL, LTBP1, LTBP3, METTL26, MMP9, MPRIP, MRNIP, MXRA8, MYL6, NID2, NOP56, NOS3, PABPC4, PLCD4, POLD4, PPP1R35, PRSS23, PTHLH, PTOV1, SEMA3B, SMARCA4, SRRM2, SRSF3, SRSF7, TANGO2, UAP1, ZNF207

Column: can-24-0044_supplementary_tables_suppst.xlsx-ST6A_BIN67_differential_events-Unnamed_51
Genes (39): ABI1, ANXA2, CELF2, CFB, COA1, COMTD1, CRYBG2, EML2, FAM216A, FN1, GLIPR1, GMPR2, GRB7, HNRNPDL, LTBP1, LTBP3, METTL26, MMP9, MPRIP, MRNIP, MXRA8, MYL6, NID2, NOP56, NOS3, PABPC4, PLCD4, POLD4, PPP1R35, PRSS23, PTHLH, PTOV1, SMARCA4, SRRM2, SRSF3, SRSF7, TANGO2, UAP1, ZNF207

Column: can-24-0044_supplementary_tables_suppst.xlsx-ST6B_COV434_differential_events-Unnamed_3; can-24-0044_supplementary_tables_suppst.xlsx-ST6B_COV434_differential_events-Unnamed_47
Genes (17): ASPHD1, ATP5F1C, BCAN, ELOVL1, LTO1, METTL25B, MSMP, NDUFA3, NID2, PAXBP1, PHKA2, PLEKHG4, SMARCA4, SRSF2, SYCE1, TMEM100, TRO

Column: can-24-0044_supplementary_tables_suppst.xlsx-ST7_Cell_line_peptides_in_MS-Unnamed_1
Genes (8): CFB, FN1, MXRA8, NID2, PLCD4, PPP1R35, SMARCA4, TRO

Column: can-24-0044_supplementary_tables_suppst.xlsx-ST8_Peptides_detected_in_IP-MS-Unnamed_18
Genes (6): ARID1A, ARID2, SMARCA4, SMARCB1, SMARCC1, SMARCE1

Column: can-24-0044_supplementary_tables_suppst.xlsx-ST9A_wild-type_IPMS_interaction-Unnamed_2
Genes (1443): A2ML1, AAAS, ABCA1, ABCB10, ABCC1, ABCE1, ABI1, ABL2, ACP3, ACTA2, ACTB, ACTBL2, ACTC1, ACTG1, ACTL6A, ACTL6B, ACTL8, ACTN1, ACTN3, ACTN4, ACTR2, ACTR3, ADAMTS12, ADAMTS20, ADD1, ADD2, AFG3L2, AFMID, AGAP3, AGK, AGPS, AHCY, AHNAK, AHNAK2, AKAP8, ALAD, ALB, ALDH1L2, ALDH2, ALDH3A1, ALDH3A2, ALDH9A1, ALDOA, ALDOC, ALK, ALOX12B, ALPL, ALYREF, AMOT, AMPD2, AMY1A, ANKRD17, ANP32A, ANP32B, ANXA1, ANXA2, ANXA4, ANXA8L1, AP1B1, API5, APMAP, APOBEC3B, APOD, APOO, ARF3, ARF4, ARG1, ARHGAP21, ARHGDIA, ARHGEF17, ARHGEF2, ARID1A, ARID1B, ARID2, ARL6IP1, ARL6IP5, ARL8B, ARLN, ARMCX3, ARPC1A, ARPC2, ARPC3, ARPC4, ARPC5, ARRDC2, ASB2, ASCC2, ASF1B, ASH2L, ASPRV1, ASXL2, ATAD3A, ATAD3B, ATAD5, ATF7IP, ATL3, ATP13A1, ATP1A1, ATP2A2, ATP5F1A, ATP5F1B, ATP5F1C, ATP5F1D, ATP5ME, ATP5MF, ATP5MG, ATP5MK, ATP5PB, ATP5PD, ATP5PO, ATP6AP1, ATP6V0D1, ATP6V1A, AZGP1, BAG2, BAX, BAZ1A, BCAP31, BCL2L1, BCL7A, BCL7B, BCL7C, BCLAF1, BCOR, BICRA, BICRAL, BLM, BLMH, BLOC1S4, BOP1, BPNT2, BRD7, BRD9, BSG, BST2, BUB3, BZW1, BZW2, C19orf81, C1QBP, C2CD2L, C3, C4A, CA2, CACNA1C, CAD, CALD1, CALHM4, CALML3, CALML5, CALR, CAND1, CANX, CAP1, CAPG, CAPN1, CAPNS1, CAPRIN1, CAPZA1, CAPZA2, CAPZB, CARNS1, CASP14, CAST, CAT, CAV1, CBR1, CBX3, CCDC152, CCDC157, CCDC171, CCDC47, CCDC51, CCT2, CCT3, CCT4, CCT5, CCT6A, CCT7, CCT8, CD9, CDC20, CDC42, CDC50A, CDK1, CDK20, CDK2AP1, CDSN, CELF1, CEP170, CFAP210, CFL1, CFL2, CHCHD3, CHD4, CHD5, CHERP, CHI3L1, CIAO2A, CISD1, CKAP4, CKAP5, CKMT1A, CLASRP, CLIC1, CLTA, CLTC, CLU, CMPK1, CNBP, CNN3, CNOT1, CNOT2, CNP, COL1A1, COL1A2, COL5A1, COL9A2, COQ8A, CORO1A, CORO1B, CORO1C, COX4I1, COX5A, COX6C, CPA4, CPAP, CPEB3, CPNE3, CPT1A, CRNN, CRTAP, CRYZ, CSE1L, CST1, CST4, CST6, CSTA, CSTB, CSTF2, CTBP1, CTNNA1, CTNNB1, CTSB, CTSC, CTSD, CTSV, CTTN, CYB5A, CYB5B, CYB5R1, CYB5R3, CYC1, CYCS, CYFIP1, CYP51A1, DAAM2, DAD1, DARS1, DAZAP1, DBN1, DCAF7, DCAKD, DCD, DCTN2, DCXR, DDOST, DDRGK1, DDTL, DDX1, DDX17, DDX18, DDX21, DDX23, DDX39A, DDX39B, DDX3X, DDX5, DDX50, DHCR7, DHX15, DHX8, DHX9, DIABLO, DISP2, DLAT, DLST, DMKN, DMXL1, DNAJA1, DNAJA3, DNAJB8, DNAJC1, DNAJC13, DNAJC5, DNAJC7, DOT1L, DPF2, DPF3, DPM1, DPM3, DPY30, DPYD, DPYSL2, DR1, DSC1, DSC2, DSC3, DSG1, DSG4, DSP, DSTN, DUSP9, DUT, DYNC1H1, DYNC1LI1, DYNLL1, DYSF, E2F7, E2F8, EBP, ECM1, EEF1A1, EEF1A2, EEF1D, EEF1E1, EEF1G, EEF2, EFHD1, EFHD2, EFNB1, EFTUD2, EHD4, EIF2B2, EIF2B4, EIF2S2, EIF2S3, EIF2S3B, EIF3B, EIF3D, EIF3E, EIF3F, EIF3H, EIF3K, EIF4A1, EIF4A2, EIF4A3, EIF4G1, EIF5A, EIF5AL1, EIF6, ELAVL1, ELMOD2, ELOB, ELOC, ELOVL1, EMC1, EMC2, EMC3, EMC7, EMC8, EMD, EML4, EML6, ENDOU, ENO1, EPHX1, EPPK1, EPRS1, ERGIC1, ERH, ERLIN2, ERP29, ESYT1, ETFA, ETFB, EVPL, EWSR1, EZR, F11R, FABP5, FADS2, FAM3C, FANCI, FAR1, FARSA, FASN, FBL, FBLL1, FDFT1, FEM1C, FGA, FGB, FGD1, FGG, FKBP11, FKBP8, FLG, FLG2, FLNA, FLNB, FLOT1, FLOT2, FN3K, FSCN1, FUBP1, FUBP3, FUNDC2, FUS, FZD8, G3BP1, G3BP2, GAN, GANAB, GAPDH, GARS1, GATAD2A, GATAD2B, GBA1, GCN1, GDA, GDI2, GFUS, GGCT, GGH, GLG1, GLI1, GLO1, GLOD4, GLTP, GLUL, GM2A, GMDS, GNAS, GNAT3, GNB1, GOLIM4, GOT1, GOT2, GP5, GPD2, GPI, GPLD1, GPN1, GPNMB, GPR183, GPR75, GPT, GPX1, GPX4, GPX8, GRB2, GRIN1, GRSF1, GSDMA, GSDMB, GSN, GSTP1, GTPBP4, H1-4, H1-5, H2AC11, H2AC21, H2AZ1, H2BC11, H2BC12, H2BC18, H2BC26, H3-3A, H3C15, H4C1, HACD3, HADHA, HADHB, HAL, HAPLN3, HBA1, HBB, HBD, HCCS, HDAC1, HDAC11, HDAC2, HDGFL2, HEATR1, HELLS, HERC2, HEXB, HIP1R, HK1, HK2, HLA-A, HLA-B, HLA-C, HMGB3, HMGCS1, HMOX1, HMOX2, HNRNPA0, HNRNPA1, HNRNPA2B1, HNRNPA3, HNRNPC, HNRNPCL4, HNRNPD, HNRNPF, HNRNPH1, HNRNPH2, HNRNPH3, HNRNPK, HNRNPL, HNRNPM, HNRNPR, HNRNPU, HNRNPUL1, HNRNPUL2, HPRT1, HRG, HRNR, HSD17B10, HSD17B11, HSD17B12, HSD17B4, HSP90AA1, HSP90AB1, HSP90B1, HSPA1A, HSPA4, HSPA5, HSPA8, HSPA9, HSPB1, HSPD1, HSPE1, HSPH1, IDE, IDH1, IGL, IGLL5, IGSF8, IKBIP, IL1RN, IL22, IL36G, IL37, ILF2, ILF3, IMMT, IMPA2, IMPDH2, IPCEF1, IPO5, IPO7, IQGAP1, IRAG2, IRGC, ISL2, ITCH, ITGAV, ITGAX, ITGB1, ITGB8, ITPR2, IVL, JAGN1, JAM3, JRK, JUP, KAT14, KBTBD2, KCNMA1, KCTD1, KCTD15, KDM1A, KDM6A, KHDRBS1, KHDRBS2, KHSRP, KIF1B, KIF22, KIF5B, KLK10, KLK7, KPLCE, KPNA1, KPNA2, KPNA3, KPNA4, KPNA5, KPNA6, KPNB1, KPRP, KRT1, KRT10, KRT12, KRT13, KRT14, KRT15, KRT16, KRT17, KRT18, KRT19, KRT2, KRT23, KRT27, KRT32, KRT33A, KRT33B, KRT34, KRT35, KRT39, KRT4, KRT5, KRT6A, KRT6B, KRT6C, KRT74, KRT77, KRT78, KRT79, KRT8, KRT80, KRT82, KRT83, KRT84, KRT85, KRT86, KRT9, KRTAP11-1, KRTAP13-2, KRTAP19-5, KRTAP2-2, KRTAP3-1, KRTAP3-3, KRTAP4-4, KRTAP9-7, LACRT, LAD1, LAMA2, LAMP1, LAMP2, LANCL1, LAS1L, LBR, LCN2, LDAH, LDB1, LDHA, LDHB, LENG8, LETM1, LGALS3, LGALS3BP, LGALS7, LHX9, LIF, LIMA1, LIPG, LMAN1, LMAN2, LMNA, LMNB1, LMO7, LMX1A, LOC102724594, LRPPRC, LRRC15, LRRC17, LRRC59, LTF, LUC7L2, LUC7L3, LUZP1, LYG2, LYPD3, LYZ, M6PR, MACROH2A1, MAD1L1, MAGOHB, MAGT1, MAPK8, MAPKAPK3, MARCHF5, MARCKS, MARCKSL1, MAST2, MATR3, MBD3, MBIP, MBLAC2, MCM3, MCM5, MCM6, MCM7, MDH1, MDH2, MDN1, ME1, MEMO1, MGST2, MIF, MIS18BP1, MKI67, MLEC, MLLT10, MMGT1, MOB4, MOGS, MPRIP, MSANTD2, MSH6, MSI1, MSMO1, MSN, MT-CO2, MTA1, MTA2, MTA3, MTCH2, MTCL2, MTDH, MTHFD1, MTX1, MUC5B, MUCL1, MYBBP1A, MYBL2, MYH10, MYH14, MYH9, MYL12B, MYL6, MYO15A, MYO1A, MYO1B, MYO1C, MYO5A, MYO5B, NACA, NACC1, NACC2, NAMPT, NAP1L1, NAPA, NAT10, NCBP2AS2, NCCRP1, NCLN, NCOA6, NCSTN, NDUFA5, NDUFAF4, NDUFB10, NDUFB9, NDUFC1, NDUFC2, NDUFS2, NDUFS3, NDUFS6, NDUFS7, NDUFV2, NES, NIPSNAP1, NIPSNAP2, NLRP8, NME1, NME9, NNT, NOC2L, NOC4L, NOL9, NOMO2, NONO, NOP56, NOP58, NOS1, NPEPPS, NPHP4, NPM1, NPM3, NR2F6, NRM, NSDHL, NTM, NTPCR, NUCLEOLIN, NUDT16L1, NUDT21, NUDT5, NUMA1, NUP107, NUP133, NUP153, NUP155, NUP160, NUP205, NUP210, NUP35, NUP37, NUP50, NUP85, NUP93, NUP98, NYAP2, OAT, OCIAD1, OCLN, OCRL, OLA1, ORC1, ORC4, ORC5, OSM, OSTC, OTUB1, OTX1, OTX2, P3H1, P4HB, PA2G4, PABPC1, PABPN1, PADI3, PAICS, PAM16, PARK7, PARP1, PAXIP1, PBRM1, PCBP1, PCBP2, PCDHA2, PCM1, PCMT1, PCMTD2, PCNA, PDCD11, PDCD6, PDCD6IP, PDHB, PDHX, PDIA3, PDIA6, PDS5A, PDZD2, PEBP1, PELP1, PFDN2, PFKP, PFN1, PGAM1, PGAM5, PGD, PGK1, PGM2, PGRMC1, PGRMC2, PHB1, PHB2, PHC2, PHF10, PHF6, PHGDH, PHLDB2, PHPT1, PIAS1, PIGR, PIP, PKLR, PKM, PKP1, PKP3, PLEC, PLG, PLK1, PLK2, PLP2, PLS3, PM20D1, PNMA2, PNP, POF1B, POLD2, POLDIP3, POLE3, POLQ, POLR2A, POLR2B, POLR2C, POLR2E, POLR2G, POLR2H, POLR2I, POLR2L, POR, POTEF, POU5F1, PPA1, PPHLN1, PPIA, PPIB, PPL, PPP1CA, PPP1CB, PPP1CC, PPP2CB, PPP2R1A, PPP6C, PRAMEF14, PRC1, PRDX1, PRDX2, PRDX3, PRDX4, PRDX6, PRIMPOL, PRKCG, PRKDC, PRMT1, PRODH, PRPF19, PRPF31, PRPF40B, PRPF6, PRPF8, PRPS1, PRPS1L1, PRSS1, PRSS3, PSAPL1, PSIP1, PSMA2, PSMA3, PSMA4, PSMA5, PSMA6, PSMA7, PSMA8, PSMB1, PSMB2, PSMB4, PSMB5, PSMB6, PSMC1, PSMC2, PSMC3, PSMD1, PSMD10, PSMD2, PSMD3, PSMD9, PSME3, PTBP1, PTGFRN, PTGS1, PTMA, PTRH2, PUF60, PUM2, PWP2, PXDNL, PYCARD, QKI, QRICH2, QSOX1, RAB10, RAB11B, RAB13, RAB14, RAB18, RAB1A, RAB1B, RAB21, RAB25, RAB2A, RAB4A, RAB5A, RAB5C, RAB6A, RAB7A, RAB8A, RAB8B, RAC1, RAC2, RACK1, RAD17, RAD54B, RAE1, RALA, RAMAC, RAN, RANBP1, RANBP2, RANGAP1, RAP1B, RAP1GDS1, RARS1, RASIP1, RB1CC1, RBBP4, RBBP5, RBBP7, RBM14, RBM15, RBM25, RBM4, RBM8A, RCC1, RCC2, RDH11, RECQL5, RFC2, RFC3, RFC4, RFC5, RGPD3, RHOA, RHOC, RHOT2, RIF1, RIN2, RIOK3, RNF5, RNH1, RO60, RPAP2, RPL10, RPL10A, RPL10L, RPL11, RPL12, RPL13, RPL13A, RPL14, RPL15, RPL17, RPL18, RPL18A, RPL19, RPL21, RPL22, RPL23, RPL23A, RPL24, RPL26L1, RPL27, RPL27A, RPL28, RPL29, RPL3, RPL30, RPL31, RPL34, RPL35, RPL35A, RPL36, RPL38, RPL4, RPL5, RPL6, RPL7, RPL7A, RPL8, RPL9, RPLP0, RPLP2, RPN1, RPN2, RPRD1A, RPRD1B, RPRD2, RPS10, RPS11, RPS12, RPS13, RPS14, RPS15, RPS15A, RPS16, RPS17, RPS18, RPS19, RPS2, RPS20, RPS21, RPS23, RPS25, RPS27A, RPS27L, RPS28, RPS29, RPS3, RPS3A, RPS4X, RPS4Y2, RPS5, RPS6, RPS7, RPS8, RPS9, RPSA, RREB1, RRM2, RTCB, RTN3, RTN4, RTRAF, RUVBL1, RUVBL2, S100A11, S100A14, S100A2, S100A3, S100A7, S100A8, S100A9, SAFB, SALL1, SALL2, SALL3, SAR1A, SARNP, SBSN, SCAF4, SCAMP1, SCAMP2, SCAMP3, SCAMP4, SCARB2, SCCPDH, SCEL, SDR16C5, SEC11A, SEC22B, SEC23A, SEC23B, SEC61A1, SEC61A2, SEC61B, SEC63, SELENBP1, SELENOI, SENP3, SEPTIN2, SEPTIN7, SERPINA12, SERPINB1, SERPINB12, SERPINB2, SERPINB3, SERPINB4, SERPINB5, SERPINH1, SF1, SF3B1, SF3B2, SF3B3, SF3B4, SFN, SFPQ, SFTPD, SFXN1, SH2D6, SH3BGRL3, SHKBP1, SHMT1, SHOX2, SHROOM3, SIGLEC12, SIGMAR1, SKP1, SLC16A1, SLC19A1, SLC1A5, SLC25A1, SLC25A11, SLC25A20, SLC25A3, SLC25A5, SLC25A6, SLC29A1, SLC29A4, SLC3A2, SLC5A1, SLC7A5, SLIRP, SMARCA2, SMARCA4, SMARCA5, SMARCB1, SMARCC1, SMARCC2, SMARCD1, SMARCD2, SMARCD3, SMARCE1, SMC4, SMIM12, SMIM20, SMPD4, SMTN, SMU1, SNAPIN, SND1, SNRNP200, SNRNP40, SNRPA, SNRPA1, SNRPB, SNRPC, SNRPD1, SNRPD2, SNRPD3, SNRPE, SNX27, SOD1, SORD, SOWAHC, SOX2, SOX21, SP3, SPAG17, SPART, SPCS1, SPCS2, SPCS3, SPEG, SPOP, SPRR1A, SPRR1B, SPRR2D, SPRR2G, SPRR3, SPTAN1, SPTBN1, SPTBN2, SPTLC1, SRP14, SRPRA, SRPRB, SRRM2, SRSF1, SRSF10, SRSF3, SRSF4, SRSF5, SRSF6, SRSF7, SRSF8, SRSF9, SS18, SS18L1, SSBP1, SSBP3, SSR1, SSR4, STAMBP, STARD9, STAT3, STIP1, STK11, STOM, STOML2, STRAP, STRN3, STT3A, STT3B, STX12, STX7, SUB1, SULT2B1, SUPT6H, SYCP3, SYDE1, SYMPK, SYNGR2, TACC1, TACSTD2, TAF15, TAGLN2, TALDO1, TAMM41, TARDBP, TBCD, TBL2, TCP1, TCP11L2, TDRD12, TECR, TENM3, TERF2, TERF2IP, TEX10, TFG, TFRC, TGM1, TGM3, THOC2, THOP1, THRAP3, TIA1, TIAL1, TIMM17B, TIMM50, TJP1, TKT, TMCO1, TMED10, TMED2, TMED3, TMED9, TMEM109, TMEM167A, TMEM214, TMEM263, TMEM33, TMEM41B, TMEM43, TMEM74, TMEM9, TMEM97, TMOD3, TMPO, TMX1, TMX4, TNC, TNKS, TNPO1, TOLLIP, TOMM22, TOMM40, TOMM5, TOMM70, TOP2A, TOP2B, TOR1AIP1, TP53, TPD52, TPD52L2, TPI1, TPM3, TPM4, TPP1, TPT1, TRA2A, TRA2B, TRAP1, TRAPPC14, TREX2, TRIM21, TRIM22, TRIM28, TRIM29, TRIM48, TRIM58, TRIM72, TRIP12, TRPM6, TSLIG3B, TTN, TUBA1A, TUBA1B, TUBA1C, TUBA4A, TUBB, TUBB2A, TUBB3, TUBB4A, TUBB4B, TUBGCP3, TUFM, TWF1, TWIST1, TXN, TXNDC2, TYMP, U2AF2, UBA1, UBE2NL, UBE2S, UBE2V1, UBP1, UCHL1, UFL1, UHMK1, UNC45A, UQCRC1, UQCRC2, UQCRFS1, USP5, USP7, USP8, USP9X, VAMP2, VAMP3, VAMP7, VAPA, VAPB, VARS1, VAT1, VCL, VCP, VDAC1, VDAC2, VDAC3, VEZT, VIM, VWA8, WDR1, WDR18, WDR5, WDR82, WTAP, XPO1, XPO7, XRCC6, XRN2, YBX1, YBX3, YEATS2, YIF1B, YTHDF3, YWHAB, YWHAE, YWHAG, YWHAH, YWHAQ, YWHAZ, ZC3H13, ZCCHC3, ZFPM1, ZG16B, ZMPSTE24, ZNF185, ZNF212, ZNF470, ZNF577, ZNF878, ZNRD2, ZSWIM9, ZWINT, ZZZ3
